Paper: PMC12750501
Source: Rummagene, which extracts columns of genes from supplementary tables. Genes are given as human symbols even where the study used another organism, and not in the table's order.

Column: EJP-30-0.nxml-TABLE_1-Biological_pathway
Genes (7): BDNF, DRD3, FKBP5, IFITM3, IL10, OPRM1, TNF
